Paper: PMC4631319
Gene lists read by software from the paper's tables and supplementary files (Rummagene). Names were converted to human gene symbols, whatever the organism studied; row order is not kept.

Column: 40064_2015_Article_1404.nxml--Criterion_sub_criterion
Caption: appreciations of decision makers for each criterion over a definite period of time (Table **7**)  The decision makers’ judgments over a defined period of timeLHMVLVH
Genes (7): C2, ERMAP, C5, C4A, C6, C3, QPCT

Column: 40064_2015_Article_1404.nxml--Criteria
Caption: appreciations of decision makers for each criterion over a definite period of time (Table **7**)  The decision makers’ judgments over a defined period of timeLHMVLVH
Genes (5): C2, C5, C6, C4A, C3
